Paper: PMC3505859
Source: Rummagene, which extracts columns of genes from supplementary tables. Genes are given as human symbols even where the study used another organism, and not in the table's order.

Column: v1.xml-Table_2-Gene_symbol
Genes (45): ADCY7, ADGRG1, AJUBA, ASF1B, ASNS, AVIL, BACH1, BCKDHA, CDK16, CLSTN1, COMMD10, DMKN, FHOD3, FOS, FRK, GATA2, GPR155, GRID2, HHIP, HMGB2, ISL1, KRT8, L1CAM, LRRN1, LY6E, MAMDC2, MMP14, MMP2, MXD3, MYO7A, NOD1, NSG1, RAD51, RIMS3, SERTAD4, SLC14A1, SLC18A2, SPC24, SPC25, SPDL1, TACC1, TIAM2, TMOD1, TPMT, ZNF35
